Source: Rummagene, which extracts columns of genes from supplementary tables. Genes are given as human symbols even where the study used another organism, and not in the table's order.

Genes (10): ATG14, ATG16L1, ATG5, ATG7, CYBB, GABARAP, GABARAPL1, MAP1LC3B, RAB7A, RUBCN
Column: mmc1.pdf-6-Target

Paper: PMC12131254
